Paper: PMC11091565
Gene lists read by software from the paper's tables and supplementary files (Rummagene). Names were converted to human gene symbols, whatever the organism studied; row order is not kept.

Column: thc-32-thc230719.nxml-Table_2-Genes
Genes (6): TLR3 CD2 GAPDH KLF2 CD3G CCL5
